Gene lists read by software from the paper's tables and supplementary files (Rummagene). Names were converted to human gene symbols, whatever the organism studied; row order is not kept.

Genes (5): TNFRSF11B, NAAA, LIF, CCL20, CCL13
Column: 11_2023_Article_1702.nxml--Biomarkers
Caption: of in stage II (Table 4). Furthermore, CCL20 (AUC = 0.887), OPG (AUC = 0.8**5**)  The biomarkers between stage II and stage III of NECIL-8OPGMCP-4IL-24LIFCCL20PLTModel1#

Genes (11): LIF, TSLP, CCL20, CCL13, CRP, CXCL1, TNFSF10, TNFRSF11B, TNFSF14, NAAA, MMP10
Column: 11_2023_Article_1702.nxml--Biomarkers_NPX
Caption: of in stage II (Table 4). Furthermore, CCL20 (AUC = 0.887), OPG (AUC = 0.8**5**)  The biomarkers between stage II and stage III of NECIL-8OPGMCP-4IL-24LIFCCL20PLTModel1#

Genes (9): CCL20, TSLP, TNFRSF11B, MMP10, LIF, TNFSF14, CCL13, TNFSF10, CXCL1
Column: 11_2023_1702_MOESM1_ESM.docx-0-Biomarkers_NPX; 11_2023_1702_MOESM1_ESM.docx-1-Biomarkers_NPX
Caption: Supplementary file1 (DOCX 330 KB)

Paper: PMC10129932
